Paper: PMC6316232
Gene lists read by software from the paper's tables and supplementary files (Rummagene). Names were converted to human gene symbols, whatever the organism studied; row order is not kept.

Column: viruses-10-00692.nxml--Cytokine
Caption: plates, and RT2 Profiler PCR Array Mouse Interferon and Receptors plates. As shown in **Table 2**  Changes in Cytokine mRNA measured using PCR array in RAW cells infected with cowpox virus (CPXV), vaccinia virus (VACV), and ectromelia virus (ECTV)2 hpiIL-1aIL-1bIL-3IL-4IL-6IL-9IL-10IL-13CCL11CCL5TNF-αIFN-gCXCL1CCL2CCL3CCL4GM-CSFG-CSF
Genes (12): CCL11, CCL2, CCL3, CCL4, CCL5, CXCL1, IL10, IL13, IL3, IL4, IL6, IL9
